Source: Rummagene, which extracts columns of genes from supplementary tables. Genes are given as human symbols even where the study used another organism, and not in the table's order.

Genes (13): CXCL1, CXCL2, CXCL3, GAPDH, MAPK1, MAPK11, MAPK12, MAPK13, MAPK14, MAPK3, MAPK6, MAPK8, MAPK9
Column: 12935_2025_3727_MOESM1_ESM.docx-1-Name

Paper: PMC11909884
